Paper: PMC4510394
Source: Rummagene, which extracts columns of genes from supplementary tables. Genes are given as human symbols even where the study used another organism, and not in the table's order.

Column: main.nxml--Protein_Abbrev
Caption: protein spot with significant differential abundance between control and DFD samples is shown in **Table 1**  Biases of mean volumes for differentially abundant protein spots between control and DFD meat samples(±SE, standard error)MYL3MYL6BMYL2TNNC2ST6GAL1ATP5BTPI1CFL2MYLPFMYLPF-1
Genes (9): ATP5F1B, MYL3, CFL2, TNNC2, TPI1, MYL11, ST6GAL1, MYL6B, MYL2
